Paper: PMC8243020 (part 6 of 6)
Source: Rummagene, which extracts columns of genes from supplementary tables. Genes are given as human symbols even where the study used another organism, and not in the table's order.

Column: mmc8.xlsx-Supplementary_Table_7-Unnamed_222
Genes (17): ARHGAP6 ASF1B BRCA2 CCNE1 CDK16 CDKN2D CETN2 DHX9 E4F1 HAUS8 HMMR HSPA1A LIMD1 PPAT SGO1 SMC3 ZP3

Column: mmc8.xlsx-Supplementary_Table_7-Unnamed_223
Genes (18): BARD1 BRCA2 CCND1 CGAS LRP8 MCM8 NCAPG NDC80 PLK1 RAG1 RTTN SASS6 SNX10 SPAG5 TUBG1 TYMS WDR62 WIPF3

Column: mmc8.xlsx-Supplementary_Table_7-Unnamed_224
Genes (18): AP5Z1 CCDC15 CCDC69 CGAS EME1 FBXO5 HARBI1 IFT56 MAD1L1 MCM3 NAA40 NDC80 NUP62 PARP4 PTPN6 RAE1 SYCE2 XRCC2

Column: mmc8.xlsx-Supplementary_Table_7-Unnamed_225
Genes (17): ATP2C1 BARD1 CCDC77 EMD EPHX3 GEN1 MCM5 NEK2 PLK1 PPP5C PTPN6 SAC3D1 SMC3 SPDL1 UBE2A XPO1 ZNF385A

Column: mmc8.xlsx-Supplementary_Table_7-Unnamed_226
Genes (17): ALG13 APTX BRCA2 CCNF CEP43 DTX3L EME2 GTSE1 HMMR HNRNPC IFT140 SEH1L SLC16A1 SMC3 SPDL1 SUPT6H TPM3

Column: mmc8.xlsx-Supplementary_Table_7-Unnamed_227
Genes (18): APTX ATF5 BTG2 CENPU DHDDS EHMT1 GNAI1 INIP MYO1B NEK2 NUP214 ORC5 PRC1 PRKDC SAC3D1 SLC16A1 TBC1D31 TNKS2

Column: mmc8.xlsx-Supplementary_Table_7-Unnamed_228
Genes (17): ABLIM2 AURKA CCNF EMD FOXM1 HIRA HMMR KCNA5 KLC3 MAPRE1 MORF4L2 MYO19 PAGR1 PARP9 PGAP1 RING1 RNF20

Column: mmc8.xlsx-Supplementary_Table_7-Unnamed_229
Genes (18): ATAD5 AURKA BTG2 CDC5L CDKN2B CEP57L1 CUL9 GINS4 ITGB6 MOGAT2 NEK2 NUF2 NUP153 RACGAP1 STN1 TICRR TRIM32 UBE2C

Column: mmc8.xlsx-Supplementary_Table_7-Unnamed_230
Genes (17): ANAPC16 BTG2 CCNE1 CHD9 COPS3 FBXO5 FOXM1 KCNA5 MAP2K1 MYB NUP155 RIF1 SRGAP2 SSTR5 TUBA1B TUBG1 VAMP7

Column: mmc8.xlsx-Supplementary_Table_7-Unnamed_231
Genes (16): ABITRAM AURKA B9D2 CENPU CNOT9 ERCC5 FAM110C GINS1 HAUS1 KCNA5 KIF18A MAP2K1 SGO1 SMC5 ST8SIA2 SUPT16H

Column: mmc8.xlsx-Supplementary_Table_7-Unnamed_232
Genes (16): ALMS1 CDKN2A CEP43 CLIC4 GKN1 HAUS5 MAPK1 NEK6 RAP2A RFWD3 RNF168 SMC4 ST6GALNAC5 TCHP TUBG1 ZWILCH

Column: mmc8.xlsx-Supplementary_Table_7-Unnamed_233
Genes (17): AKT3 BRCA2 CDKN2A CEBPG ESYT3 FBXO43 FBXW5 HAUS2 HSPA6 KLC3 SPAG5 SPAG6 SRGAP2C SSTR5 TBX3 TDP1 TRNP1

Column: mmc8.xlsx-Supplementary_Table_7-Unnamed_234
Genes (16): ABL1 BMERB1 CCSAP E2F3 HAUS8 KIF1B KNSTRN MAD1L1 NABP2 NCAPD2 NEK6 PIP5K1A PLK1 RARG TUBG1 UCHL1

Column: mmc8.xlsx-Supplementary_Table_7-Unnamed_235
Genes (17): B3GNT5 CDC26 CENPA CRTC2 DACH1 EME1 FAM110C FKBP15 HMGA2 KHDRBS1 KNSTRN LRRCC1 PIF1 PIWIL2 RFC3 TTL ZBTB1

Column: mmc8.xlsx-Supplementary_Table_7-Unnamed_236
Genes (16): ABL1 AKAP8 ANAPC2 CDKN2B DTNBP1 FBN2 GTSE1 HINFP HOXB4 HYCC1 MAP7D2 MCM8 PARP1 SMC3 TCHP ZWILCH

Column: mmc8.xlsx-Supplementary_Table_7-Unnamed_237
Genes (17): ANKRD2 BUB1B EME2 IFT56 MAPRE1 MGMT MORF4L2 MYOC NDC80 PIGO POLA2 PRKDC RAB11FIP3 SMC2 SPC25 TRIM32 UBE2S

Column: mmc8.xlsx-Supplementary_Table_7-Unnamed_238
Genes (17): ADTRP ANAPC4 CENPF CEP89 CKAP2L EHMT1 EHMT2 GTSE1 JPH1 POLE3 PRDM9 PRKDC SKP1 SPDL1 SYNE2 TP53 WASHC5

Column: mmc8.xlsx-Supplementary_Table_7-Unnamed_239
Genes (17): ALG2 AURKA BORA BRCA2 CHD3 E4F1 HMMR LRRC45 MAD2L2 NINL NSD2 PARP3 PRKDC RNF20 TMEM14B TNFAIP1 UBE2C

Column: mmc8.xlsx-Supplementary_Table_7-Unnamed_240
Genes (17): ANAPC16 ARL6 CHEK1 DNAJC2 DYNC2I1 HUS1 NCAPD2 NEK2 NEK6 NUP160 OBSCN PARP3 RAD1 SLC45A3 SPAG6 TOP2A TP53

Column: mmc8.xlsx-Supplementary_Table_7-Unnamed_241
Genes (17): AURKA CCNDBP1 CTAG2 DCDC1 LRRCC1 MAD1L1 NPNT PLPP1 POLA2 RTTN SET SMAD3 SMC1A SORBS3 STN1 UBE2C ZWILCH

Column: mmc8.xlsx-Supplementary_Table_7-Unnamed_242
Genes (17): ANAPC16 CCNG1 CDC26 CHD3 GTPBP4 IFT22 KIF18A KIF1B KLHL22 LMNB1 NUF2 PARP2 PLPP3 RAB11FIP3 RIF1 SAMHD1 TRIP13

Column: mmc8.xlsx-Supplementary_Table_7-Unnamed_243
Genes (17): AURKA CDK9 CENPW CEP85L CHEK1 FBXO5 GIT1 GNAI1 KNSTRN LCP1 LYN MEN1 NR1H3 ODAD2 SOCS1 SUPT16H UBE2S

Column: mmc8.xlsx-Supplementary_Table_7-Unnamed_244
Genes (16): ALMS1 ANAPC2 ANAPC4 B4GALT3 CDK4 CHMP5 CUL9 DYNC2I1 HNRNPU HOXB4 IFT140 NSD2 RASSF1 RNF168 SND1 TAP1

Column: mmc8.xlsx-Supplementary_Table_7-Unnamed_245
Genes (16): APOBEC2 B3GALNT1 BUB1B CDC26 CDC42EP5 DYNC2I2 FAP HAUS1 KLHL22 MAD2L2 NSMCE2 POLE3 RIF1 SGO1 SKP1 SPC25

Column: mmc8.xlsx-Supplementary_Table_7-Unnamed_246
Genes (16): APOBEC3H BMERB1 CDK11B CDKN2A FZD10 GPAA1 KNSTRN NEK6 NGDN SKP1 STMN3 TTC12 TUBG1 WDR5 XPC ZWILCH

Column: mmc8.xlsx-Supplementary_Table_7-Unnamed_247
Genes (16): ANAPC2 ANAPC4 BRCA2 DDX1 DPM1 E4F1 EP300 FBXO5 HAUS5 KLHL22 NUP133 PLK1 RBM14 RTTN TWIST1 UHRF1

Column: mmc8.xlsx-Supplementary_Table_7-Unnamed_248
Genes (16): APOBEC3C BUB1B CHMP2A DHFR DPM2 HAUS2 HMGA2 HUS1 IFT22 MAD1L1 MAD2L2 MRE11 SMAD3 SMC3 SNCG SPC25

Column: mmc8.xlsx-Supplementary_Table_7-Unnamed_249
Genes (16): CCDC15 DTNBP1 EMD ESPL1 FBXL18 GEN1 GTSE1 HAUS8 KIF14 NEK6 OPTN SPTBN1 ST3GAL5 TAF5 WASHC5 ZNF385A

Column: mmc8.xlsx-Supplementary_Table_7-Unnamed_250
Genes (16): ANAPC2 BCOR CCDC77 CHCHD4 EP300 GATAD2A GNAI1 MITD1 NCAPG NDC80 NUP85 RASGRP1 SPHK1 SYNE2 TGFBR1 TP53

Column: mmc8.xlsx-Supplementary_Table_7-Unnamed_251
Genes (15): AKAP8 APOBEC3B CDK14 CHORDC1 EHMT1 FBXW5 IFT140 INVS KLC3 MSH6 MTMR3 PTPN6 TOP2A UBE2C ZNRD2

Column: mmc8.xlsx-Supplementary_Table_7-Unnamed_252
Genes (16): AURKA CCNG1 CRLF3 DHX36 DYNC2I2 EHMT2 FBXO5 MTMR2 RAB11FIP3 RACGAP1 SACK1D SKP1 SMC1A SPDL1 STAG2 TRIM36

Column: mmc8.xlsx-Supplementary_Table_7-Unnamed_253
Genes (16): ANAPC16 ATF5 CDKN1A CHD3 E4F1 FAP GATAD2B HUS1 KIF14 LARGE1 MPG MSH2 STAG2 TBC1D31 TRIM32 TUBG1

Column: mmc8.xlsx-Supplementary_Table_7-Unnamed_254
Genes (16): ADAM17 BEND3 BUB1B CCND1 CFAP61 CHEK1 EMD HIRA HMMR MAST2 MIIP NCAPD2 RAD21 SNX33 TTC8 VAPB

Column: mmc8.xlsx-Supplementary_Table_7-Unnamed_255
Genes (16): ANAPC2 CDC26 CHD3 CIB1 DYNC1LI1 FBXO5 GINS1 GPER1 HELLS IRAG2 ITGB6 KLHL22 NCAPG NME7 RBM14 VAPA

Column: mmc8.xlsx-Supplementary_Table_7-Unnamed_256
Genes (16): CENPU CHEK1 CHMP2A IFT56 KIF18A MLH3 NEK2 NSMCE2 NUP62 PARP3 PIGM SUV39H1 TRIM46 TRNP1 TUBG1 ZNRD2

Column: mmc8.xlsx-Supplementary_Table_7-Unnamed_257
Genes (16): CARM1 CCNF CETN2 CLIC4 DEGS2 ESPL1 FBXO5 IQGAP3 PURA RASSF1 SKP1 TOP3A TTL ZMYM6 ZWILCH ZWINT

Column: mmc8.xlsx-Supplementary_Table_7-Unnamed_258
Genes (16): ARPC5L BRCA2 BTG2 CNTRL CPNE6 DCLRE1B DYNC1LI1 E4F1 ESPL1 ID4 MAPK1 NTMT1 ROR2 SKP2 UHRF1 WNT7A

Column: mmc8.xlsx-Supplementary_Table_7-Unnamed_259
Genes (16): CFAP91 CHMP2A CNTRL DDIAS HUS1 KCNA5 LIPG MAD1L1 MLH3 MRE11 NEIL1 PAGR1 PSRC1 PTK6 RILP TUBG1

Column: mmc8.xlsx-Supplementary_Table_7-Unnamed_260
Genes (16): ADAM17 ANAPC4 BRCA2 CETN2 ESPL1 FCHSD1 FIGNL1 HMGA2 HTRA2 NCAPG2 PIGS SMC5 STAG2 TAF5 TUBG1 ZNF385A

Column: mmc8.xlsx-Supplementary_Table_7-Unnamed_261
Genes (16): ABCB1 AGBL5 ALMS1 ATAD5 CCNE1 CNTRL DSN1 FAM110C FBXO5 IQGAP3 KIF1B MSH6 NEK6 P2RX7 PIGL SACK1D

Column: mmc8.xlsx-Supplementary_Table_7-Unnamed_262
Genes (16): CCNE1 CDCA2 CDKN2A EP300 FADS1 FAP GNAI1 KIF14 KIF2A MAST2 MSH3 PSMA1 RACGAP1 SMC1B STARD9 TCHP

Column: mmc8.xlsx-Supplementary_Table_7-Unnamed_263
Genes (15): BUB1B CHMP2A CIB1 CRLF3 DPF1 EHMT2 GNAI1 MAD1L1 ODF2 PIGB SPAG5 STAG2 STRBP SUPV3L1 TYMS

Column: mmc8.xlsx-Supplementary_Table_7-Unnamed_264
Genes (16): BMP7 CETN2 DCTN1 ESPL1 GATAD2B GINS3 IFT56 IRAG2 MCM3 MIIP PLCH2 PLK1 SRGAP2 VCP ZMIZ2 ZNF385A

Column: mmc8.xlsx-Supplementary_Table_7-Unnamed_265
Genes (16): AUNIP BRCA2 CETN2 CHEK1 CNTRL DYNC1LI1 FBXL18 KLHL22 MCM3 MCM5 NINL PSMB4 RAD21 RNF8 RUBCN SMC3

Column: mmc8.xlsx-Supplementary_Table_7-Unnamed_266
Genes (16): ABCB1 ANAPC2 BAZ1B CAMSAP1 CEP43 CEP89 DEGS1 GTSE1 HLTF MAD1L1 MCM5 RASSF1 SRGAP2C TTL TUBG1 YPEL5

Column: mmc8.xlsx-Supplementary_Table_7-Unnamed_267
Genes (15): BMERB1 BRCA2 CAB39L CETN2 FADS2 GNAI1 ID4 KANK4 NEIL1 ORC5 PRKDC SPC25 SUV39H1 TICRR ZNF276

Column: mmc8.xlsx-Supplementary_Table_7-Unnamed_268
Genes (16): BRCA2 CDC123 CEP85 CRLF3 DSN1 HMGA2 KANK3 MAPRE1 PSMA1 RB1 RTF2 SKP1 TOP3A TP53 TP53INP1 USP3

Column: mmc8.xlsx-Supplementary_Table_7-Unnamed_269
Genes (16): CDKN2B CKAP2 DYNC1LI1 EMD KIF14 MAD1L1 MAD2L1 MT3 MYO19 NINL PIWIL2 POLQ PSMA1 RBM14 REEP2 TTL

Column: mmc8.xlsx-Supplementary_Table_7-Unnamed_270
Genes (15): AGBL2 AKAP8 DCTN1 DSN1 DTNBP1 FRY KNL1 MAD1L1 MAD2L1 NCAPG PRDM9 PRDX6 SMAD3 UBE2C VILL

Column: mmc8.xlsx-Supplementary_Table_7-Unnamed_271
Genes (15): CHD2 DBF4 FBXO5 GDPD2 PARPBP PCID2 PIK3R4 POLN PTK2B RAD1 RING1 RTKN STARD9 TGFBR1 ZNF385A

Column: mmc8.xlsx-Supplementary_Table_7-Unnamed_272
Genes (15): ANAPC16 AUNIP BMP7 CENPU CHORDC1 DPF1 ENTR1 GNAI1 KLHL22 MAP6D1 MIIP MTOR PSMB4 RAD1 TUBA1B

Column: mmc8.xlsx-Supplementary_Table_7-Unnamed_273
Genes (15): ANXA11 AURKA CDK4 CHEK1 COPRS ESPL1 GBA1 GNAI1 HAUS1 KLHL22 PES1 PRKCD PSRC1 TAP1 TRIP13

Column: mmc8.xlsx-Supplementary_Table_7-Unnamed_274
Genes (14): BBS4 CUL9 EXOSC3 GINS4 HAUS5 HINFP MEN1 NINL NSMCE2 PPARG SCYL1 SMAD3 TAF5L TICRR

Column: mmc8.xlsx-Supplementary_Table_7-Unnamed_275
Genes (14): ACOT8 CARM1 CENPE CEP85 ESCO2 GINS1 GTF2H1 HAUS2 ID4 IFT81 NINL SPTBN1 SSTR5 XPC

Column: mmc8.xlsx-Supplementary_Table_7-Unnamed_276
Genes (13): CDC26 CDK4 CNTRL E2F6 ELOVL5 HAUS8 KAT6B KIF2A KLHL22 MAD2L1 RAD54L RNF8 TPX2

Column: mmc8.xlsx-Supplementary_Table_7-Unnamed_277
Genes (12): ANAPC4 BAZ1B BRCA1 ELOVL3 HAT1 LRWD1 MDM4 NSMCE2 ODF2 PCID2 RFC3 TUBG1

Column: mmc8.xlsx-Supplementary_Table_7-Unnamed_278
Genes (13): AGTR1 CARM1 CCDC181 CETN2 L3MBTL4 MAD2L2 MCM8 MIIP MPHOSPH10 MRE11 SNCG SWSAP1 TEK

Column: mmc8.xlsx-Supplementary_Table_7-Unnamed_279
Genes (12): ACAA2 CENPE CEP85 DCTN1 E2F6 MAD1L1 MCM8 NDC80 NEK6 PSRC1 TACC3 ZFHX3

Column: mmc8.xlsx-Supplementary_Table_7-Unnamed_280
Genes (12): AUNIP EBP EP300 GAS1 KLHL22 MDM4 NAT10 PSMA1 SPDL1 TADA2B UGT8 USP1

Column: mmc8.xlsx-Supplementary_Table_7-Unnamed_281
Genes (12): CRIPT DDX20 FBXW5 HMMR KCNH5 MRE11 NABP2 PSMB4 RBL1 SLC1A4 TEX15 USP3

Column: mmc8.xlsx-Supplementary_Table_7-Unnamed_282
Genes (12): CAMSAP1 CCNG1 GAS1 GPER1 NINL OSBPL6 RMI2 SH3D19 TEX15 THAP1 TTL UTP4

Column: mmc8.xlsx-Supplementary_Table_7-Unnamed_283
Genes (11): BRCA1 CD47 DHCR24 GIT1 KANK4 KCNH5 MAD2L1 RMI1 TADA1 TRIM36 XRCC2

Column: mmc8.xlsx-Supplementary_Table_7-Unnamed_284
Genes (11): BUB1B CKAP2 DFFA ESCO2 FDPS KNL1 MSH6 NEK2 PIP5K1A THAP1 WRAP53

Column: mmc8.xlsx-Supplementary_Table_7-Unnamed_285
Genes (11): BIRC5 CAP2 ERCC4 FBXW7 KNSTRN MAP6D1 PCSK9 SET STAG2 TMPO TRIM36

Column: mmc8.xlsx-Supplementary_Table_7-Unnamed_286
Genes (10): BIRC5 DACH1 KAT6B MSH6 OSBPL3 RAD21 TRAF5 UBE2V1 UCHL5 YWHAQ

Column: mmc8.xlsx-Supplementary_Table_7-Unnamed_287
Genes (9): ANAPC2 CECR2 DYNC1LI1 LDLRAP1 NUF2 PHF20 PPP4R3B RMI1 STAG2

Column: mmc8.xlsx-Supplementary_Table_7-Unnamed_288
Genes (10): BBS4 FGD5 HMGCS1 HTRA2 KAT14 LYN NEK2 NOP53 PARP3 RAD21

Column: mmc8.xlsx-Supplementary_Table_7-Unnamed_289
Genes (10): ALMS1 CENPE DBF4B DYNC1LI1 EPB41L1 HMGCS2 PRKCD PRPF19 RAB11FIP3 RPA2

Column: mmc8.xlsx-Supplementary_Table_7-Unnamed_290
Genes (10): BRPF1 CCNB1 DSN1 IDI1 MMS22L PIK3R4 SGO1 SKP1 TONSL TPX2

Column: mmc8.xlsx-Supplementary_Table_7-Unnamed_291
Genes (10): APOE CCNB1 CDK1 DBF4B E4F1 ID2 LYST MND1 PIWIL4 PRKD1

Column: mmc8.xlsx-Supplementary_Table_7-Unnamed_292
Genes (10): BRCA1 CDKN2A GTF2H1 HUS1 ID2 KIT NAA50 OGG1 TUBGCP3 YY1AP1

Column: mmc8.xlsx-Supplementary_Table_7-Unnamed_293
Genes (10): ADAM17 BTG2 ENTR1 HAT1 KPNB1 PSRC1 RFC4 SYCE2 TEK YEATS4

Column: mmc8.xlsx-Supplementary_Table_7-Unnamed_294
Genes (9): ACAT2 CCT6A CDK1 DKC1 ERMN FBXO5 PLK1 PSRC1 USP3

Column: mmc8.xlsx-Supplementary_Table_7-Unnamed_295
Genes (10): ACTR5 CENPE FBH1 KIF2A LBR RMI2 SMC3 SND1 SPAG1 TACC3

Column: mmc8.xlsx-Supplementary_Table_7-Unnamed_296
Genes (9): CBX3 GTSE1 LCAT LRP8 NAT10 ODF2 SMC5 SUN3 YEATS4

Column: mmc8.xlsx-Supplementary_Table_7-Unnamed_297
Genes (9): CNTLN DCTN1 FAP LIPE P3H4 RBL1 SSRP1 TAF1A TP53

Column: mmc8.xlsx-Supplementary_Table_7-Unnamed_298
Genes (10): BIRC5 BRCA1 CHMP1B CHMP2A CKAP2 DNA2 PES1 PLPP6 SMC6 UBE2C

Column: mmc8.xlsx-Supplementary_Table_7-Unnamed_299
Genes (10): AURKA BIRC7 ESPL1 FBXW7 ITPKA KAT14 LRP2 MND1 TCP1 WRAP53

Column: mmc8.xlsx-Supplementary_Table_7-Unnamed_300
Genes (10): ANAPC16 CCT6A CNTRL LLGL1 LSS NAA50 PTEN RNASEH2A SIRT7 TTC19

Column: mmc8.xlsx-Supplementary_Table_7-Unnamed_301
Genes (10): ACLY BBS4 CCNB1 EME1 NCAPD2 POLA1 PTEN RACGAP1 TACC3 TUBA1A

Column: mmc8.xlsx-Supplementary_Table_7-Unnamed_302
Genes (10): BBS4 CDC26 CDK1 CDK2 CENPE METTL4 NAA40 NPC1 POLD1 TUBG1

Column: mmc8.xlsx-Supplementary_Table_7-Unnamed_303
Genes (10): CENPE CETN2 CHD9 KIF18A NSDHL POLE RBL1 SMC3 TUBB2B TUBGCP3

Column: mmc8.xlsx-Supplementary_Table_7-Unnamed_304
Genes (10): BCAS2 BRCA2 CCT7 CEP120 DHX9 LIMA1 NDC1 RBL1 TPX2 ZWILCH

Column: mmc8.xlsx-Supplementary_Table_7-Unnamed_305
Genes (10): CECR2 CYB5R1 EME2 FGF13 MAPK1 MRNIP PRIM2 PSMA1 TPX2 VAPA

Column: mmc8.xlsx-Supplementary_Table_7-Unnamed_306
Genes (10): ANLN APOBR CCT4 CLSPN MAD1L1 MRNIP PTK6 RNASEH1 RPA2 SUV39H2

Column: mmc8.xlsx-Supplementary_Table_7-Unnamed_307
Genes (10): ANAPC4 BRCA1 CCT2 CLSPN HNRNPA2B1 KLHDC3 PLK3 PTTG1 RAN ZNF385A

Column: mmc8.xlsx-Supplementary_Table_7-Unnamed_308
Genes (10): BRCA1 CCNB1 CCT5 LMF1 NEK6 PRKDC PSMB4 TACC3 TERT WRAP73

Column: mmc8.xlsx-Supplementary_Table_7-Unnamed_309
Genes (10): BOP1 CPAP EXO1 GNAI1 RFC4 SNAI1 TACC3 TCP1 TEP1 TP53

Column: mmc8.xlsx-Supplementary_Table_7-Unnamed_310
Genes (9): CCT3 CDK1 CDK2 CDKN2C EHMT1 EP300 RFLNA SOAT1 TNKS2

Column: mmc8.xlsx-Supplementary_Table_7-Unnamed_311
Genes (10): BIRC5 BUB1B CNTLN FGD1 HNRNPD NOP53 RPA1 SORL1 TICRR YEATS4

Column: mmc8.xlsx-Supplementary_Table_7-Unnamed_312
Genes (10): CCT7 CRLF3 ECPAS GINS3 NOP53 POC1A REXO4 RPA2 RPA3 SP1

Column: mmc8.xlsx-Supplementary_Table_7-Unnamed_313
Genes (10): BCAS2 CCT4 CDT1 FANCM FBXL18 FMNL1 PTTG1 RPA2 SF1 YAF2

Column: mmc8.xlsx-Supplementary_Table_7-Unnamed_314
Genes (10): ABLIM1 ANAPC2 CNBP HID1 NINL P3H4 PNPT1 PTTG1 SLF1 TSN

Column: mmc8.xlsx-Supplementary_Table_7-Unnamed_315
Genes (10): CCT2 FANCD2 MAD2L1 MAPK1 NSUN2 PANK2 S1PR2 SPC25 SPHK1 TTC19

Column: mmc8.xlsx-Supplementary_Table_7-Unnamed_316
Genes (10): CCNB1 CCT5 CEP19 HINT2 ITGB3BP MBD4 PCID2 PNPT1 SKP1 TUBA1A

Column: mmc8.xlsx-Supplementary_Table_7-Unnamed_317
Genes (9): APOL1 HDAC11 HUS1 KIF13B MAD2L2 MIIP MYBL2 SPHK1 YY1AP1

Column: mmc8.xlsx-Supplementary_Table_7-Unnamed_318
Genes (10): ABCG1 CCNB1 CEP85 EMD EXO1 FASTKD4 GMFG HDAC10 MLLT11 SLFN11

Column: mmc8.xlsx-Supplementary_Table_7-Unnamed_319
Genes (9): CDK1 CDK2 DNA2 EED EP300 FABP4 KLHL22 MAP6 NCAPG

Column: mmc8.xlsx-Supplementary_Table_7-Unnamed_320
Genes (10): ASCL1 DTL FABP6 FBXO5 TATDN2 TCP1 TTL TUBB2B TUBGCP3 VASP

Column: mmc8.xlsx-Supplementary_Table_7-Unnamed_321
Genes (9): CCT3 CENPU DNA2 HYLS1 MSH2 PC PCLAF RCC2 YEATS4

Column: mmc8.xlsx-Supplementary_Table_7-Unnamed_322
Genes (9): ASCL1 ASNS DDB2 ESPL1 PCCA POLH SIRT7 SPRY2 TSGA10IP

Column: mmc8.xlsx-Supplementary_Table_7-Unnamed_323
Genes (9): CEP120 CORO2B DNA2 GINS3 GINS4 GIPC1 NR2F2 POLA1 TIPIN

Column: mmc8.xlsx-Supplementary_Table_7-Unnamed_324
Genes (9): ASNS CDK5RAP1 FOXC1 GINS1 MMAA PLK4 PMS2 POLD1 UPF3B

Column: mmc8.xlsx-Supplementary_Table_7-Unnamed_325
Genes (9): CHMP1B CNTRL DNMT1 DZIP1 PAF1 POLE RACK1 SIRT7 TRIOBP

Column: mmc8.xlsx-Supplementary_Table_7-Unnamed_326
Genes (9): BRIP1 CHMP1B FGF13 GPER1 POLA1 RAD18 SPECC1L TUBG1 ZBTB7A

Column: mmc8.xlsx-Supplementary_Table_7-Unnamed_327
Genes (8): CETN2 ENHO NISCH PLK3 POLE PRIM2 SPRTN UBE2L6

Column: mmc8.xlsx-Supplementary_Table_7-Unnamed_328
Genes (9): BRCA2 CHMP1B GAS2L3 LYN PLK4 RNF138 SUV39H2 TFDP1 WRAP73

Column: mmc8.xlsx-Supplementary_Table_7-Unnamed_329
Genes (9): BRIP1 CPAP CUL1 DSP MAD1L1 PARP3 PRIM2 PTPRN2 TOPBP1

Column: mmc8.xlsx-Supplementary_Table_7-Unnamed_330
Genes (8): CENPQ E2F5 PARP4 PSMA1 SLC16A1 SMTNL1 TFDP1 VRK1

Column: mmc8.xlsx-Supplementary_Table_7-Unnamed_331
Genes (9): AACS CUL1 HNRNPA2B1 HUS1 KNTC1 LFNG PAX6 PSMB4 SLF1

Column: mmc8.xlsx-Supplementary_Table_7-Unnamed_332
Genes (8): ALYREF CFDP1 ECI2 NSUN2 POC1A SSH3 TERT ZNF385A

Column: mmc8.xlsx-Supplementary_Table_7-Unnamed_333
Genes (9): HEY2 NYNRIN POT1 PRUNE1 SLC27A4 TEP1 TERT TMEM250 TUBA1A

Column: mmc8.xlsx-Supplementary_Table_7-Unnamed_334
Genes (8): CDK2 CEP19 NINL PAX6 PRKAB1 SLC27A3 SSH2 USP28

Column: mmc8.xlsx-Supplementary_Table_7-Unnamed_335
Genes (9): CBX7 ECT2 MAP6 PSMC3IP SMG7 THEM4 TUBA1A TUBB2B UBE2A

Column: mmc8.xlsx-Supplementary_Table_7-Unnamed_336
Genes (9): ANLN BBS2 CDK2 CREM HNRNPC MAD2L1 SMG5 THOC5 TMEM201

Column: mmc8.xlsx-Supplementary_Table_7-Unnamed_337
Genes (9): ACSF3 CEP120 DAXX DTL GINS4 PLK3 RNF168 RPA1 SLC9A1

Column: mmc8.xlsx-Supplementary_Table_7-Unnamed_338
Genes (9): ANLN COPS3 ETFA IGF2 KNL1 PURB RCC2 TNFAIP3 WRAP73

Column: mmc8.xlsx-Supplementary_Table_7-Unnamed_339
Genes (9): CAMK2B EPGN ETFDH EZH2 GINS1 MYO1C PLK3 RPA3 TMPO

Column: mmc8.xlsx-Supplementary_Table_7-Unnamed_340
Genes (8): ACSBG1 CIB1 CPAP EPGN KIF4A RAD18 STAT6 VRK1

Column: mmc8.xlsx-Supplementary_Table_7-Unnamed_341
Genes (8): CDT1 CETN2 CPAP DYNLRB1 MLYCD RAE1 RPA1 SAP130

Column: mmc8.xlsx-Supplementary_Table_7-Unnamed_342
Genes (7): ACOT11 BRCA2 CASQ1 IGF2 PCLAF SLF1 TIMELESS

Column: mmc8.xlsx-Supplementary_Table_7-Unnamed_343
Genes (7): CGAS FANCD2 HACL1 ITGB1BP1 RPA3 SPRY2 STAT1

Column: mmc8.xlsx-Supplementary_Table_7-Unnamed_344
Genes (8): CBX2 CDT1 CHD1L DECR2 PLK4 PPP5C SLIT2 VRK1

Column: mmc8.xlsx-Supplementary_Table_7-Unnamed_345
Genes (8): BRK1 CDT1 HIBCH NDFIP1 SLF1 THRB TOPBP1 VEGFA

Column: mmc8.xlsx-Supplementary_Table_7-Unnamed_346
Genes (8): ANP32B GCDH HMGB3 PDS5B POC1A PTPN1 SLF1 TRIOBP

Column: mmc8.xlsx-Supplementary_Table_7-Unnamed_347
Genes (8): ACAD9 BUB1 DTX3L EYA3 GMNN ITGB3BP MSTO1 POC1A

Column: mmc8.xlsx-Supplementary_Table_7-Unnamed_348
Genes (8): ACADSB APTX EED GMNN LZTS2 MYBL2 SPECC1L SUMO1

Column: mmc8.xlsx-Supplementary_Table_7-Unnamed_349
Genes (8): GAS2L3 IVD KIF4A MORF4L2 MYBL2 NUP62 PAF1 SLFN11

Column: mmc8.xlsx-Supplementary_Table_7-Unnamed_350
Genes (8): EED EHMT1 EYA3 NASP SIGLEC15 SLC27A1 SLFN11 STOX1

Column: mmc8.xlsx-Supplementary_Table_7-Unnamed_351
Genes (6): CENPQ CNTROB DTL PARP9 PKNOX2 POT1

Column: mmc8.xlsx-Supplementary_Table_7-Unnamed_352
Genes (6): CDC5L KNTC1 MAP4 RAD23B RCC2 TICRR

Column: mmc8.xlsx-Supplementary_Table_7-Unnamed_353
Genes (6): CBX7 PSMC3IP RFWD3 SMTNL1 TIPIN TTLL11

Column: mmc8.xlsx-Supplementary_Table_7-Unnamed_354
Genes (6): CENPF DLGAP5 FOXC1 IFT122 STN1 TTLL3

Column: mmc8.xlsx-Supplementary_Table_7-Unnamed_355
Genes (7): ANK3 CDKN3 KIFAP3 PAF1 PTP4A1 RIF1 YEATS2

Column: mmc8.xlsx-Supplementary_Table_7-Unnamed_356
Genes (7): CEP290 CFL1 DAXX MSX2 MTBP POLDIP2 SUPT16H

Column: mmc8.xlsx-Supplementary_Table_7-Unnamed_357
Genes (7): EZH2 NOTCH1 NUP160 PDE4D RNF168 SPRY2 TMSB15A

Column: mmc8.xlsx-Supplementary_Table_7-Unnamed_358
Genes (7): CEP43 DLGAP5 NSD2 PCGF6 PLK4 TDP1 ZBTB17

Column: mmc8.xlsx-Supplementary_Table_7-Unnamed_359
Genes (7): ANXA3 CBX2 CDKN3 NUP133 SSX2IP TOPBP1 YEATS2

Column: mmc8.xlsx-Supplementary_Table_7-Unnamed_360
Genes (7): CCSAP E2F7 ECT2 LRWD1 PCLAF PDS5B SETD1B

Column: mmc8.xlsx-Supplementary_Table_7-Unnamed_361
Genes (7): BBS2 BUB1 MAPRE1 NABP2 NUP85 POLDIP2 STOX1

Column: mmc8.xlsx-Supplementary_Table_7-Unnamed_362
Genes (7): KIF4A KNTC1 MAGED1 PIF1 PLK4 TUBA1B YES1

Column: mmc8.xlsx-Supplementary_Table_7-Unnamed_363
Genes (7): CDK9 HINFP KIF4A NASP PAX6 RND2 TOPBP1

Column: mmc8.xlsx-Supplementary_Table_7-Unnamed_364
Genes (6): E2F7 HAX1 MGMT PPP6C RAE1 ZWINT

Column: mmc8.xlsx-Supplementary_Table_7-Unnamed_365
Genes (6): CALM2 HELLS PPP2R2D RFWD3 STOX1 TMSB10

Column: mmc8.xlsx-Supplementary_Table_7-Unnamed_366
Genes (6): ATG5 CTDSP1 ITGB1BP1 KNTC1 PURA SLK

Column: mmc8.xlsx-Supplementary_Table_7-Unnamed_367
Genes (6): ATAD5 B9D2 CEP290 NDC80 NUP155 PPM1G

Column: mmc8.xlsx-Supplementary_Table_7-Unnamed_368
Genes (6): CENPF CTDSP1 DLGAP5 MEN1 SPDL1 ZBTB49

Column: mmc8.xlsx-Supplementary_Table_7-Unnamed_369
Genes (6): ALMS1 CDC25A CENPF CEP290 MSTO1 SPOUT1

Column: mmc8.xlsx-Supplementary_Table_7-Unnamed_370
Genes (6): ECT2 KIFAP3 MCM8 NEFM NSD2 THOC5

Column: mmc8.xlsx-Supplementary_Table_7-Unnamed_371
Genes (6): CDC25C CUL9 DLGAP5 IFT25 MRGBP NDC80

Column: mmc8.xlsx-Supplementary_Table_7-Unnamed_372
Genes (6): CDC25A EZH2 MAD2L2 RASSF5 SETD1B SPDL1

Column: mmc8.xlsx-Supplementary_Table_7-Unnamed_373
Genes (6): BAG6 CEP55 ECT2 HP1BP3 NEK6 PDS5B

Column: mmc8.xlsx-Supplementary_Table_7-Unnamed_374
Genes (6): BUB1 CDC25C DFFA FBXW5 NUP85 PYGO2

Column: mmc8.xlsx-Supplementary_Table_7-Unnamed_375
Genes (6): CDKN2D EZH2 LZTS2 MEF2C PRPF19 WAC

Column: mmc8.xlsx-Supplementary_Table_7-Unnamed_376
Genes (6): CDK9 KIF4A MPHOSPH9 SMC5 TNFAIP3 WHAMM

Column: mmc8.xlsx-Supplementary_Table_7-Unnamed_377
Genes (6): ARAP1 ESX1 NASP NME7 NUP62 SMC6

Column: mmc8.xlsx-Supplementary_Table_7-Unnamed_378
Genes (6): ARHGAP6 DHX9 PCGF6 RAE1 RBBP5 TXNDC9

Column: mmc8.xlsx-Supplementary_Table_7-Unnamed_379
Genes (6): CALM2 KLHDC3 NUP62 PARP3 TIMELESS ZWINT

Column: mmc8.xlsx-Supplementary_Table_7-Unnamed_380
Genes (6): BUB1 CARMIL2 CDC5L CNTROB HELLS TP53

Column: mmc8.xlsx-Supplementary_Table_7-Unnamed_381
Genes (6): ANAPC16 ARFIP2 CDKN2D FOXM1 MAP4 PURA

Column: mmc8.xlsx-Supplementary_Table_7-Unnamed_382
Genes (6): AATF MAD2L2 PAGR1 RAE1 TOR1A TTLL11

Column: mmc8.xlsx-Supplementary_Table_7-Unnamed_383
Genes (6): CALM2 EP300 FMNL2 KMT2D PLAGL1 TTLL3

Column: mmc8.xlsx-Supplementary_Table_7-Unnamed_384
Genes (5): CCNE1 CDC5L DIAPH3 MSH2 RFWD3

Column: mmc8.xlsx-Supplementary_Table_7-Unnamed_385
Genes (5): BUB1B CHMP2A FOXM1 HES1 TTLL4

Column: mmc8.xlsx-Supplementary_Table_7-Unnamed_386
Genes (6): AATF ARB2A CENPF CEP43 ESPL1 MEF2C

Column: mmc8.xlsx-Supplementary_Table_7-Unnamed_387
Genes (6): CNTRL MTBP PLAGL1 RNF40 SNW1 SSX2IP

Column: mmc8.xlsx-Supplementary_Table_7-Unnamed_388
Genes (6): CCSAP MEN1 MSTO1 RACGAP1 RFWD3 ZBTB7A

Column: mmc8.xlsx-Supplementary_Table_7-Unnamed_389
Genes (6): CEP55 CIB1 MAPRE1 NRDE2 RNF138 ZBTB49

Column: mmc8.xlsx-Supplementary_Table_7-Unnamed_390
Genes (6): CCHCR1 CETN2 CUL2 E2F3 NDC80 TBX6

Column: mmc8.xlsx-Supplementary_Table_7-Unnamed_391
Genes (6): CDK11B DYNLT2B HES1 NTMT1 PARP3 SPDL1

Column: mmc8.xlsx-Supplementary_Table_7-Unnamed_392
Genes (6): EOMES HP1BP3 KLF11 NOTCH2 STARD9 TBCCD1

Column: mmc8.xlsx-Supplementary_Table_7-Unnamed_393
Genes (6): ARAP3 CENPF LDB1 MAP3K12 OPTN TUBA1B

Column: mmc8.xlsx-Supplementary_Table_7-Unnamed_394
Genes (6): CBX3 FAT1 LZTS2 MTBP SET STX1B

Column: mmc8.xlsx-Supplementary_Table_7-Unnamed_395
Genes (6): CHMP2A MAPKAP1 NUP62 NUPR2 SPOUT1 TDRD3

Column: mmc8.xlsx-Supplementary_Table_7-Unnamed_396
Genes (5): CUL2 NDC80 NINL PADI2 SMC5

Column: mmc8.xlsx-Supplementary_Table_7-Unnamed_397
Genes (6): CDK11B HMGB3 RTKN SMC6 SPDL1 ZWINT

Column: mmc8.xlsx-Supplementary_Table_7-Unnamed_398
Genes (6): CEP85 DHX9 FYRD1 MPLKIP RRP1B SKP2

Column: mmc8.xlsx-Supplementary_Table_7-Unnamed_399
Genes (6): CNTROB FRMPD4 POT1 PRPF19 TP53 WAC

Column: mmc8.xlsx-Supplementary_Table_7-Unnamed_400
Genes (6): AKAP11 CDK9 ELK4 LCP1 MAD2L1 MAP4

Column: mmc8.xlsx-Supplementary_Table_7-Unnamed_403
Genes (5): ANAPC4 CCNE1 IQCB1 TMPO ZWINT

Column: mmc8.xlsx-Supplementary_Table_7-Unnamed_404
Genes (5): CNOT9 KCNAB2 LRWD1 MAD2L2 SKP2

Column: mmc8.xlsx-Supplementary_Table_7-Unnamed_405
Genes (5): ANK3 DHX9 NABP2 NEK6 PAGR1

Column: mmc8.xlsx-Supplementary_Table_7-Unnamed_406
Genes (5): ATAD5 CFL1 EP300 PIF1 SNX10

Column: mmc8.xlsx-Supplementary_Table_7-Unnamed_407
Genes (5): ANP32E CCNE1 CEP43 GTSE1 HCFC1
